Paper: PMC9708726
Source: Rummagene, which extracts columns of genes from supplementary tables. Genes are given as human symbols even where the study used another organism, and not in the table's order.

Column: fgene-13-1056224.nxml--Targeted_gene
Caption: were identified using the Enrichr package from the DsigDB database, based on their p-value. **Table 1**  List of the suggested drugs for PCa patients with PNN expressionHDAC9HDAC1,HDAC2, HDAC3, HDAC6CDK6HDAC7Q09428SEC14L4TOP1TOP2A
Genes (6): CDK6, HDAC7, HDAC9, SEC14L4, TOP1, TOP2A
